Gene lists read by software from the paper's tables and supplementary files (Rummagene). Names were converted to human gene symbols, whatever the organism studied; row order is not kept.

Genes (9): ZEB1 FN1 SNAI2 CDH2 RPL10 TAGLN ZEB2 CDH1 SNAI1
Column: 41417_2024_795_MOESM1_ESM.pdf-4-Gene

Paper: PMC11327107
